Paper: PMC12356964
Gene lists read by software from the paper's tables and supplementary files (Rummagene). Names were converted to human gene symbols, whatever the organism studied; row order is not kept.

Column: 41467_2025_62993_MOESM1_ESM.pdf-13-Gene
Genes (11): HBZ HBB CDKN2D HMGCS1 CDKN2C CDKN1B HBE1 CDKN1A HMGCR CDKN2B BMI1

Column: 41467_2025_62993_MOESM2_ESM.xlsx-Fig_5F_Decreased_iSRE-Genes_associated_with_BMI1_binding_decreased_in_iSRE_vs_SRE_see_heat_map_Figure_5D
Genes (794): ST3GAL6 PROK2 GDF7 BTNL9 H3-7 SOX5 NOM1 FOXL1 GOT1 MATN1 UBL4B GPR156 DKK3 AQP4 LRMDA TGOLN2 PRSS16 SLC25A4 PLPP3 KDM5B MNX1 ZBTB43 PPHLN1 SYT16 PDGFRA SLC35D3 DMXL2 PPM1H HOXB4 OAZ2 CYP27C1 DDX60 ENPP5 SERPINE2 CGB8 ADGRD2 PHF21B CD14 SORD FAM167A KIF2A LRRK1 PDE5A BARX2 SNX7 FOXF2 OLA1 URI1 USP25 GOLGA8A RAB28 CNPY1 OTULIN TAS1R2 SLC35A4 CALCA ATP8B1 SLF2 TSPAN33 HELT OR2V1 AMOTL1 SLC9A7 DPF3 FLI1 PLEKHA7 GMEB2 DDX60L DYNLL1 PKNOX2 KCNG2 PCDHGC3 CALHM6 ZNF804A PRL ZFP30 ABHD10 OSR1 CUL3 TMEM154 MKI67 EMX2 FOXE1 CDK6 HOXB5 CERS4 NTNG2 GOLGA8B MB21D2 KCNK18 RGS20 CAV2 GPR101 OR13H1 ISL1 MRPS9 ZNF423 MSRA CNEP1R1 HIBADH ESAM DDAH1 FGFBP2 LBX1 SYCE1 CAMKMT CYP11A1 SGPP2 PAX6 GRM8 RAB11FIP2 HEY1 FOXC1 ETAA1 SMNDC1 TCF7L2 SYT10 SIX4 ARHGAP8 PURG IFNAR2 TP53TG5 RAB3C AHSP SHTN1 ROBO3 BCL11B DIPK2B HMGB4 SPAG6 TPM1 ITGB8 PRUNE2 RFX3 RNF150 FSTL1 MYO10 PARP8 NEK7 OXR1 SP3 POU4F3 SKOR1 WDR41 URAD CRTAC1 CHST7 OR4B1 FOXQ1 DRAXIN SLCO5A1 HMX3 TRIM43B SELENOF FST HADHB PHLDB2 SPTBN1 LHX5 ULK1 MAGI1 PCDHGB6 NRP2 CTAGE1 LRAT CHIC1 UBE2H TMEM163 IRX2 RORB OSR2 TOPAZ1 ZCCHC13 IGF1R PHF2 ITGA2 CHN2 TLE4 NEFL ALG10 EFNA5 APOC1 CD38 INSM1 CDX2 AMZ2 SLC44A5 TBX3 TNKS CRYBA2 CCNA1 KRABD4 GDF6 NTN1 BARX1 BMP6 FOXB1 BBS7 POLA1 GOLGA7B GBP4 TMEM158 TBC1D9 PRKG2 PCSK5 MCAM CDCA7 HOXA6 USP2 EVX1 INSIG1 SSTR2 DUOXA2 KRABD5 CDKN1C PLCL1 HHIPL2 CGB7 CRISPLD1 SPATS2L HMX2 MARCKS MCTP1 ONECUT1 PAX3 ACTR5 DUOX2 DIAPH1 EN1 HPSE2 EFCAB7 TBCA USP9X NEDD4L NPBWR1 CDH3 DUSP4 MYO1E OR4D2 PDX1 TMEM161B LRRC49 SHISA3 SYCP2L EML6 CBLB MED14 THAP6 OR10AD1 DAB2IP SMIM19 SLFN12L TBX20 POU5F2 NR5A1 CHST15 ACTG1 FOXP2 PELI2 ANXA2 CYP26A1 TBX2 POU3F1 BASP1 ZIC2 KCNH5 LINGO2 DPYD SCML1 MED6 PTH2R VDAC3 SDC2 GATA4 FANCL PARM1 HEG1 ZFPM2 SLC16A9 BTG3 NID2 DYNLRB2 BBX CXCR4 RAB44 RNF125 SPRED2 DSE MTBP PTGER4 PDGFA HRNR TLE3 FGFBP1 SLC41A3 NOG EPS15L1 PPARGC1A EMB CCN1 ZDBF2 INSIG2 PGM1 CPXM2 TCF24 PCDHGC5 FREM1 MAGEF1 ZFHX3 TMEM171 ERCC6L2 GLRB GATA2 STX11 OIP5 HSD17B12 TLNRD1 HOXA9 FABP2 GMDS BATF3 GCNT3 VPS13B SP5 CR1 PRSS51 POU3F3 CRYBG1 PHF6 GYS2 EPHA7 RAI14 KPNA2 ZNF519 SDSL FOXF1 CCDC33 DCP2 NPM1 CDCP1 DNASE2B ARHGAP22 ETV7 DDN WDR72 DLEC1 TRIP12 H2AC12 COL14A1 MGAT5 ZGRF1 NTNG1 VAX1 DLC1 BHLHE41 OBI1 GSX2 WIPF3 NRN1 CXCL12 MCOLN2 PNPLA1 KAZALD1 NPR3 NBPF11 SLC32A1 NTMT1 PARP12 MCIDAS SUPT3H BCL2L11 LRP2 TLX1 SH3GLB1 PRR15 DLX5 APBB1IP PLCB1 NRF1 CORO2B ZNF717 MTHFSD DMRT2 TMEM106C TEX15 NDUFS6 ARHGAP32 SGIP1 ORAI2 SIDT1 HOXA13 TXNDC5 ARHGEF3 SPAG17 PIAS1 IL17RD SNAPC3 MYRIP KLF4 NPY1R FOXD4L6 EBF2 LBX2 CLDN18 ENC1 DMRTA2 TFAP2A MEF2C TRIB1 OLIG1 SASH1 TOX NSMAF PAX2 LETM2 TBXAS1 NKX2-5 HABP2 ACTRT3 MSX1 NKX3-2 TRMT9B TMEFF2 CITED1 ADM CD320 UBTD2 TUBB2B CADPS2 ADGRB3 GJA1 PROM1 BARHL2 HSF2 TRABD2B GCNT4 TBX15 SLC7A8 STK26 ETS1 TCF4 LRRC1 GATA6 VCAN A1CF TEAD4 FARS2 MON2 GRAMD2A PTPRD PLEKHG3 CCNO ZHX2 RCAN2 TMEM72 PRDM14 ATG9B GALNT17 WDFY4 RHOBTB2 COL15A1 ABHD5 ALOX15 GAD2 CYP2E1 POLR3B C14orf180 MFRP USP42 SPX HAPLN1 RASSF2 SOX14 DYSF CTDP1 NEUROG1 ELMOD1 RASSF8 MMAA EPHA4 KCNQ1 PCDH10 FGF5 ABCE1 CD47 LHX9 NSMCE2 GSX1 ARRDC4 IQGAP2 TRIO RNF212B SPNS2 ROPN1B TSSK1B PODXL FEZ1 KIF26B TRPC3 CXCL14 MMRN1 ZNF326 PCDHGA11 ZNF722 LHX2 BMS1 SLC16A14 TIGAR HHIP SMIM43 SCGN YAP1 FGFR1 CPNE5 STXBP5 SFMBT2 TRIM43 CSMD2 H1-7 PDE8B ESYT3 EN2 FOXD1 SOX7 GOLIM4 MICALL2 IRF8 NOS3 RFX4 UST PRKRIP1 STXBP6 GLRX3 VAV3 NKX6-2 BATF TCF7L1 SOX4 NOL4 NDNF IRX6 HLX COG1 GLIS3 MPDZ HAND1 SCD5 CDC20B ARHGEF7 CLIC5 PDE4D GFI1 ATRNL1 GPC3 ERBB4 RGMA DSG2 SOX3 RHCG ZSCAN4 BARHL1 ZSCAN18 DOCK5 LHX6 RPF1 FOXN4 HNF4G SMO TRIM71 TFAP2C BMPER SMPDL3A NDUFA8 ELOVL2 THAP10 MEIS1 ZNF609 PRR16 PIP4K2A ZNF135 PRKAG2 LARP1 MRPS28 HAS2 BACH2 PEX14 STMN3 NPAS3 DHX15 TBX4 POU4F1 MGMT SV2C SNX10 LMX1B PTPRJ SPNS3 PHGDH NKX2-3 TXNL1 UNCX TSPAN12 FZD8 IRX5 EBF3 CHP1 PIWIL4 MED27 USP47 SIX6 GATA5 DPY19L1 AP3B1 CDYL2 ALCAM TBC1D19 SIX3 TBC1D30 PRKCQ FLT1 PAX7 CXADR SELL PCDHGA10 VGLL3 WNT1 TMEM255A ANKRD30B PTCH1 B3GNT5 ZBTB33 PDE10A GARIN4 BDNF COQ5 GRIK3 BHLHE22 IGF2 KIF26A COQ3 FOXD2 GTF3C4 SPATA31A1 FOXG1 CPVL DOCK10 MRAS CASZ1 SHH KCNQ5 MMP17 INPP5A PRDM12 POMP ALX3 FOXB2 WNT10A COL2A1 HIF1AN TGFB2 CFAP418 MYCN TCEA1 CPXM1 EOMES SNTB1 ADRA2A COMTD1 ITPKB ZNF503 HMGCR RABIF ZSWIM6 AJAP1 GPHRB HOXA1 EPHB3 PRICKLE1 FRG2C NEUROG2 WT1 TES EGR3 DNAJB8 SLC4A7 DNAJB6 NR2F1 PTPRN2 TLX3 CYTH3 FGF12 KLHDC9 DMRT3 DUSP10 ZNF667 TRIM9 FAT4 IRX4 ZNF213 PDE3A LRTM1 BCAT1 FRMD6 UACA TCERG1 FRAS1 CHMP2B TTC32 ELP4 PIK3R5 TMEM174 CHIC2 ARX OSTM1 TSHZ3 SULF1 HMGCS2 PMFBP1 CACNA2D3 ZNF471 OR1F1 TTC17 ADGRF3 ETV6 CYP26B1 RBM24 POLG ERCC3 PTH1R ADNP2 TNFRSF10B PRKG1 CDK5R2 DUSP5 DHRS3 PLXNA4 STOM CMKLR2 GEMIN8 RNF128 BCL2L14 GPM6B RPTN FAM133B RRAGC PPP1R3A GUCY1A1 ADCYAP1 DNAJC22 ZNF536 TUT4 PTPA PLXDC2 SKAP2 KCTD1 MAD2L2 MAP3K9 NR2E1 PRCP ZNF827 LYPLAL1 HPS1 HOXA10 LAMP3 FTO TBXT PARD6G UBE3C LHX8 OR4D1 HOXD1 VPS13A HOXA11 IRX3 CH25H TYRP1 TRMO MECOM MAB21L1 RBM33 SLC25A28 ITPRIPL1 NEGR1 GNG2 SIX1 SLC30A3 UTRN HDAC2 STUM BLK OPRK1 ZNF33B PGM5 KLF2

Column: 41467_2025_62993_MOESM2_ESM.xlsx-Fig_5F_Cluster_1-Genes_associated_with_BMI1_binding_increased_in_iSRE_vs_SRE_Cluster_1_see_heat_map_Figure_5E
Genes (240): HELT B4GALT7 ANAPC13 KIF2A CCDC181 SORBS2 PRSS3 CAB39 CWH43 AP3B1 LBR DCTD ECI2 PPM1A NEK7 SFTPD TRPC1 VAX2 CDK13 AMOTL2 GPC5 OSR2 CRIP2 RFPL4AL1 IGFN1 DUSP16 DMRT1 AMER2 ONECUT2 NFIL3 KCNB1 FECH CPEB4 ESR2 SYNE2 ZNF831 TSHB FOXD4L4 CTNNB1 TNFRSF13B OR4F17 SMARCE1 DDX52 IGF1R KANK1 TBCA CRADD SPATA13 ROCK1 HUNK GOLGA8A PROP1 CRYZL1 SERPIND1 PPIAL4G ATP11B HOXD11 PIGY SPRTN PLCL2 NRARP ZSWIM6 EXOC3 DGKH JHY CRIP1 NOL6 SEMA3E PRELID3B IL6 ALG6 BCL2L11 ZNF521 NALCN SNRNP48 ABCB5 SHISA7 EVX2 IRF8 GOLGA8B COMMD3 FEM1B SP8 MCHR2 PIP4K2A NBPF11 FOXF1 MYLK4 TRAPPC3L ATP6V1B1 ARRDC4 CCDC110 SNX10 HAND1 UBL3 WNT16 MSRB3 FOXQ1 H3-7 RALA SESTD1 VPS13B MBIP HNF1B TAMM41 EXOC2 CHSY1 RORA SLC7A1 CLN6 ZIC1 CFAP96 TRAM1L1 FBXO31 ENAH ESRP1 JAKMIP1 MAPK8IP1 ATP12A ITM2C ALDH1L1 EDN3 VGLL4 ROR2 METTL24 ANKRD34B LRRK1 SOCS2 ZBTB18 FREY1 GYPA MAST2 HERC5 TTC17 PLEKHA1 SP5 TNPO1 STEAP1B ERICH2 HEY2 PPARG SYCP1 CYP2C8 SLC41A3 BSX GREB1 SPAG6 NTSR2 C1orf185 HOXD10 BICDL1 COMMD3-BMI1 PCLO ZNF624 EXD3 MED15 RADIL CPAP ISOC2 IGFBPL1 CREB5 RECK ACSM6 AKAP11 SLC9A3 KCNC3 PKP1 NSG2 IQUB PABPC3 HMGA2 CNTNAP3 CDC40 SIM1 ACOXL DNAJC1 TRIL CDYL FOXL1 DIO3 GMDS WWC2 DSP HPCAL4 CCDC141 CDKN2C PCOLCE2 LNPK TBC1D5 LARP1 C14orf39 FOXD3 ISL2 ARMS2 FAM151B LHX9 HOXD12 SFTPA1 VANGL1 PTGIS OR2S2 MPC1 PARP4 PIK3R3 HSD17B12 ITSN1 DPY19L4 TENM3 KRT222 CALHM4 NELL2 SOX2 TIMP4 RPS6KA2 FOXD4L6 PDLIM3 EGLN1 LOC128125818 C1QTNF9 PKN2 SKAP2 CEP44 BMI1 FCHO2 SLC25A4 NGF RAB3IP MIS18A BORCS5 FAM3C HOXD13 SHCBP1 PPP2R5C PLPP2 SLFN11 SCAPER HHIP EFNB2 HAND2 YBX3

Column: 41467_2025_62993_MOESM2_ESM.xlsx-Fig_5F_Cluster_2-Genes_associated_with_BMI1_binding_increased_in_iSRE_vs_SRE_Cluster_2_see_heat_map_Figure_5E
Genes (1097): PHLDB2 COPS9 COG5 HYCC1 SOCS2 AVPR1A SULT1A4 PPM1L AKAP8 CIC PCOLCE2 MLH1 HSD17B12 FBXL13 ZBTB7A SESTD1 KCTD7 MTMR12 SEC24B PPP3CA DOT1L B4GALT1 PLEKHA3 DAG1 SLC41A3 NGRN PDE4A HGSNAT DESI2 ACE PTPA BRD3 CCAR2 FLNA PPARG JUNB REXO1 DGKH CEP135 NDUFA11 CEMIP2 YIF1A ADAMTS10 CISD1 SAFB2 KDM4C SHCBP1 RO60 KCNN1 TRIM58 IZUMO4 TMEM230 ZFYVE21 RPAIN MLLT10 LCP1 DCK COPRS ESYT2 SYT5 TEDC1 TWF1 RAB1A OSBP TIGD6 GLB1L2 COL6A5 CHN1 TKTL1 SRSF10 SSBP4 FNTA BRCC3 KPNA4 PPP4C PLCE1 FBXO24 ARF4 ENTPD5 CUL1 CTCF DUT FCHO1 VEPH1 HMGN2 MSANTD4 ZNF497 ZFAND5 ZNF436 PLA2G2A ARL2BP DCAF17 SARS2 TRPC1 SKI ADD2 QTMAN NUCLEOLIN PNMA1 ETFDH PEX2 GCLM AKAP13 TDRD1 TIMM10B ANO2 OS9 DCAF15 OR6Y1 PARP3 DUSP7 TRIL EEIG1 VPS26C SCAF4 ANKRD37 NEBL ALDH1L1 ATG5 MAPK7 HINFP CNNM3 FAR1 DALRD3 MYO1F EPHX3 CEP76 ESCO2 RIOX1 DDX31 HSF2 ELOVL6 SAP30 ZNF326 SUMO2 ZNF367 POLE4 SUSD5 KCNK9 TUBA1C AAMP FARP2 CEP89 VMAC C11orf91 CDRT15L2 LETM1 ART5 ABHD17B RASGEF1B MEGF8 FOXB1 IGLL1 EIF2A TSPYL6 NAF1 QPCTL ZXDC CNOT1 YY1AP1 METTL8 TRUB1 SUV39H2 SGCG PAICS CRAT ZBTB3 CLTA SPSB2 ATG3 FKBP1A SPAG9 PTOV1 DYRK1A ATPAF2 BAIAP2L1 ZNF195 CHCHD4 UBE2S TTC17 SLC9D1 C1GALT1 RAP2A ARMC10 CCDC110 TM9SF1 HAND2 CRYBG1 RAP1B ARL4A POLR1D NPIPB3 RBMS1 IQGAP1 KCNN2 ALDOB SYNPO MPV17L2 NBPF26 MAPK8 MFSD8 PKN2 MED25 SOX21 MTCP1 SPAST HDIP1 ITPRIP PTPN2 GPR39 SACK1D CDKN2C WDR75 ZNRF3 SEC16A PRKRA LRCH1 MAPK9 RNF4 BMPR2 BCR TGFBR2 KMT2B FOS ACYP2 RTCA USP1 ZNF584 DOP1B IFT122 HSFY2 GZMM FBXW7 SLC16A2 RAB40C ARL5A TENM3 SSX2IP JUND PGRMC2 RFLNA FAM168B LRCH4 SFTPD SEMA3C DMRT2 GSR RANBP9 SIX5 B3GLCT SND1 ZSWIM7 CAMK1D SACM1L CCNT2 KHSRP RRP9 XRCC2 EPC2 RUVBL1 MAP2K3 KCND2 NEB PRDX2 SUPT20H CEP57 TRMT61B CLIC6 TNNI3 ATP5PO WWP1 SLC33A1 USPL1 SEC61A2 SLC22A2 CHCHD3 KCTD9 NUAK1 SERPIND1 PMM1 LCA5L DCUN1D4 NSD2 ICE1 PRKAR2A ZDHHC4 RBM7 TIMM21 LYSMD4 SP1 TLN1 TIGD2 BSPH1 GPBP1 KRTAP5-11 SORBS2 SLC20A1 HUNK DPY19L1 SULT2A1 MZT2A RPL41 MAN1A1 HM13 DCDC2C SUGP1 IPO5 ANKRD10 SLAIN2 ESRRA SHFL SIK2 FOXD4L1 ZC3H11B RBM3 CFAP43 NENF SFTPA1 USP22 XPR1 DSC3 SFT2D3 CMC2 AGPAT5 BARD1 ARMC5 CYCS FGF6 GFOD2 TTN RFX2 TCERG1 ST6GALNAC3 RFX3 ADSS2 NPEPL1 VPS9D1 EIF2AK3 TICRR RRP12 IFT140 MAMSTR PNKD NDST1 ACTN2 PGAM1 MAGEA1 NELFCD SIRT1 DOHH MCHR2 ENAH FEM1A COQ10B MAP1B TACR1 POC5 GOLGA5 KDM4A NOTCH1 MARS2 PGAM5 CARNMT1 HTT TGFA CYP2W1 ATF3 DNAJC1 POU2F2 RCAN1 MICU2 BTBD6 VWA2 CALR HINT2 SLC30A5 SWSAP1 BCL2L11 VEZF1 DCXR GRK5 NFATC2 ALDOA SRGAP2 USP25 CAMTA1 UBE2I CYP26B1 WDFY2 RIC8A STOML3 PHF20L1 WIPI1 ANAPC13 MAK FBXO15 TJAP1 CFAP221 HGS CYP51A1 KIAA0232 TFB1M WFDC3 UCHL5 CFAP96 N4BP1 UTP23 APTX REV1 ALDH6A1 GET4 UBXN2B SH2B3 FSD2 MED15 B3GNT4 PRTG STARD13 DHTKD1 DCUN1D2 RGMA NPHP3 RNF157 SAFB WDR41 ERF TOP3B LARP1 AP2A1 USF3 NCAPG2 DYNC1LI1 CTNNBIP1 PIEZO2 TMEM53 ZSWIM4 PLGLB1 LSM6 LRRC23 ACOX3 AHI1 PCNT GPC5 WAPL CYP4V2 MPPED1 MYH9 SLC35G1 FANCB KCNG1 PCF11 PPM1K VPREB1 MIDN EPDR1 LRFN3 HNRNPD UBE2V2 BBOF1 TMBIM1 KMT5C ZNF853 PRPSAP1 BNIP3L MAP6 NOTCH3 ZNF827 CHMP1A ALG1L2 EVX1 EVL PRKAB2 SYPL2 GCLC CIBAR1 CAMSAP2 ZBTB18 CNBD2 NR3C1 ID2 PJA2 SLC35B1 KCNJ12 ZFP36L2 CLUH MEX3B ABLIM1 ARL16 ACAP3 MAPRE2 HAAO GTPBP4 TKT PNMA6A C4orf46 CNGA4 CDCA2 FHIP1B SKIL NTMT1 RWDD3 RBL2 ZNF324B TTC21B TMEM131 UBFD1 ASB18 CDH6 KDM1B GPR25 TMX2 CDK6 PEDS1-UBE2V1 MYO1D MBIP ARL14 RPL18A ULK1 FREM2 PIP4P1 HIVEP1 ISOC2 DNAJC3 YAF2 TRIM36 TXNDC16 CATIP KAT7 TEX44 SLC25A5 FAM76B E4F1 GTF3C4 BTBD1 DEFB115 DPY19L2 ZNF551 KATNAL1 NPAS2 ZFYVE1 STXBP3 MCMBP ACOT7 CHD9 FOXN3 CD320 TRAM2 SOX11 RIPK1 OVCA2 PEDS1 NR1H2 CAPN7 BSG NUP88 ZFAT HDGF ITGB6 HMGXB3 NME8 MAP7 ARL3 MRPL24 MCTP2 KDM4B ABHD10 PUS1 HDGFL2 MXD4 EARS2 WDR1 FBXO5 ABHD18 SWAP70 SMPD4 DDIT4 ZNF706 MBD1 SLC25A3 ARMC3 SAP130 GABARAPL1 PSMG2 YIPF3 GLYR1 LPIN2 TIMP4 TNPO1 LANCL2 IL36G AP3M2 SMAD2 AHNAK2 RS1 SLC35A5 TMEM11 ARL6IP1 TMBIM4 MRPS27 TINF2 PJVK CREB5 ISCA1 RABL2A MIS18A NANOS3 HIBADH DMGDH GUCD1 TBCCD1 ITSN1 DBN1 HTRA3 NFE2L2 ODC1 GALNTL5 DNM2 CNFN CACNA2D3 ENKD1 RSBN1 LIMK1 GMEB2 ANKRD13D ELL ATP2B1 VPS26A SFRP4 SF1 CTNNB1 PRDM13 TOP2B FGF22 KCNT2 CCDC25 FGF23 RAB10 RTN3 ZNF837 NRL ATP5F1E SLC25A28 RFC3 CRTAP GTF3A GZF1 MYL12A PSMD7 XPC BRAP GNA12 CRTAM LBR LRRD1 RAB22A G3BP1 GSTZ1 ARSB CCDC71L UNC50 AZIN1 NT5C3A TDG ITPRID2 PLA2G5 PYROXD1 TPCN1 IQCE WDR73 LPCAT3 YPEL5 MOSPD2 CENPN TOMM40 TMEM64 CCDC6 MYO3B FAM53B FARP1 EIF2B2 HNRNPUL1 UBE2E3 ARFIP2 PI4K2A RDX NIPA1 OR10R2 CDK17 PCID2 LMTK3 C1orf185 CSNK1A1 TMEM14B ANKMY1 MBNL2 UBN1 RANBP10 JMJD6 MAP3K3 RABIF SLBP HDAC4 ZNF385B KCNRG AP2S1 SPTLC2 NAMPT FRG2C OR4C46 SCAMP4 SFXN2 SMARCA1 ARRDC3 TMEM69 RLIM CCDC60 NDUFA5 XRCC3 CSNK1G2 PTPDC1 ZEB2 MAP4 SH3BP5 CACNB4 SECISBP2 PDE8A KHDRBS3 DYNLL2 CINP RANBP3 METAP1 FNDC3A ANXA2 LRTM1 MKNK2 B9D1 KATNBL1 NPY1R MRC1 AKAP11 PTPN1 MYL11 ATR LRP10 STAT1 CREB3 SMOX DYSF IP6K1 ING3 ING1 DBX2 MAGOHB PPM1B CAND1 FUT2 ANGPTL6 AURKA TGFB1I1 DZIP3 DUS4L TPT1 TMEM233 SPCS3 THAP11 SLC16A14 ARRDC2 MAML1 DCAF11 GLRA3 OST4 SEC61A1 EDC4 SPATA33 TTC8 YBX1 PDXP RAP2B KDM6B SPCS1 PYGO1 MTMR4 COL5A2 SCHIP1 TRIM24 CIRBP RNF103 BRD9 GSK3B SLC25A36 FBXO46 HPGD GMPR PPP6R1 MAPK6 ARHGAP35 FAF1 PPP2CB TMEM108 CRAMP1 MOB3A TTC19 SLC4A10 SPC24 TBC1D10B RRAS APPL2 SLC44A1 ZBTB2 LIN52 INSIG1 LARP1B CREB3L2 CUL4A RWDD1 TMEM177 CAPZA2 GLB1L3 WDR97 CDS2 ABHD12 PKIG ZSCAN2 CBR3 MSTN GALNT11 CMC4 OR6B3 CYP2R1 TSNAXIP1 IPMK PDLIM3 GID4 SRRM1 ZNF574 SPRTN IL37 BRAT1 RNASEH2B RAB1B EPC1 FAXDC2 MBD4 MRPS12 METTL9 KDM5D SYS1 SLC39A12 PCNA EPM2AIP1 GLT8D1 PDIA4 NAA25 PABPN1 EXOC8 UBP1 TMEM201 KIAA1549L MED19 NTF3 BTG1 WHAMM KLF10 ARMC2 MZT2B FAAP20 APLP2 GNE FARSA SNCA SLC30A10 SYNJ1 FAABTP SNX12 NPC2 EML1 SCYL3 SHARPIN PDE7A SERTAD2 SESN3 SACS ABCC4 STMN3 ESCO1 RAB3A NELL2 MAN2A1 SCAF1 TMEM43 ID1 PGAP4 KLHL18 ZC3H10 DHFR HNRNPA3 ZNF653 CTXN1 CETN3 CLTC GTF2A1 DPP4 CDK19 STOX2 ZFHX3 SELENOT RNF24 CLCN3 WWOX PHLPP1 ZNF664 GPAT4 NAPG HOOK2 MMS22L TSPAN17 PARP1 BRI3 FAAP24 FOXN2 DYRK3 SMARCA2 DNAJC21 SIKE1 USP12 ACAD10 MAF1 TENT4A MFSD1 DNTTIP1 SPAG8 DIABLO DCTD SLTM GLS ADIPOR1 LIAT1 SNRPD3 ENDOV REPIN1 CYTH2 CARTPT CHRNA1 SAMD4B HES2 DCBLD2 DUSP28 NUTF2 MTR CRIP1 EGF GPR146 TRIP13 YBX3 TPMT LSM4 DRC11 STX2 ANKRD54 ISCA2 CACUL1 TBK1 FANK1 MSH3 OTP UBE3A ZC3H15 GATAD2A DAP3 SPN HGF ACAP2 TUBA1A OR4N4 TECPR2 NPAT CEP44 CHRAC1 FBXL12 ASF1B SERPINH1 ZFAND4 PDCL3 PRR7 MKX XPOT CDK10 CYB561 SHOX2 PMS1 RPS6KA5 AP1M1 FCHO2 NT5M NBPF12 DNAH2 TREX2 EBAG9 SFMBT1 RAB18 CIP2A KIFC3 POMT2 KMT2C SLC60A2 SP5 COL22A1 PTMA CLXN LNX2 KLF16 UBASH3B EDEM1 ELL2 VCP CDKL5 PPAT NDUFV3 NDUFAF3 BORCS5 GPR137C EIF3A SLC1A4 PHC1 STT3B CNTN3 PUSL1 GPC1 BET1L SERP1 GPR155 BACC1 FBXO7 PSMG1 CENPT SHISA7 FAM169A GADD45A ACOXL IFT81 EPB41L1 NFKBIZ NUDT2 ING2 ZPLD1 HIF1A CYB561D1 TRIP12 GPBP1L1 SP4 TMEM151A COA5 RNF225 EFCAB6 BZW1 MZF1 TNIP2 ATM LSM3 SLC7A3 FAM20B PIK3R1 ADAT3 SYCP1 RALB OTOS CCDC92 SBF2 TRAPPC11 ETF1 PRKACA ARHGAP33 USP16 OARD1 CSTF1 RUMY1 NFYA BCLAF1 FASN KIF9 PLGLB2 GFM2 FEM1B EIF2S3B TSKS AKAP12 HAUS7 RAB11FIP4 ISYNA1 ARV1 BRMS1L MSRB2 GOLGA7 ZNF169 METTL23 CDCA4 CCZ1B

Column: 41467_2025_62993_MOESM3_ESM.xlsx-Fig_6E_GSEA_Up_DEG-Overlap_927_Genes_Up_DEG_and_BMI1_Peak
Genes (925): INF2 KDELR1 ZMAT5 COPRS TM9SF1 RPL18A NEURL4 PRKACA AKAP8L G6PD PDHA1 CDC37 TROAP CNPPD1 NPY2R CIMAP3 SLC12A9 EIF4H PAK4 JMJD6 IMPDH1 SCYL1 MRGPRE PI4KB IER5 HDAC3 P3H4 ZBED4 RPL35 CAMK1D RNF40 PDLIM1 CPSF1 RPL26L1 PLEKHG5 CHERP DNMBP RPS5 CRTC3 ZFPM1 TKT TUBA4A CIBAR1 NUDCD3 PRPF8 GRHPR DYNLRB1 RPL36 VPS26B RPL8 L3MBTL2 TUBB4B PDCL3 SLC35E4 KMT2B TBC1D10B NOS1AP HOMER2 AMER1 FARSA EGR1 PSMD9 DGAT1 CBR1 ABCA2 TMEM11 PDCD6 DGCR6L SF3A2 ATF7 LAMTOR2 NAA60 ESPNL LMNA CDKL1 ELMO2 TMEM109 AIFM1 PFKFB3 ABCA3 SLC37A1 STK25 HGH1 SLC25A38 RNF26 ZYX CD82 CHCHD3 DUSP1 GET3 NDUFS6 B9D1 CLUH RAB1B GAN PSMB3 CLIP2 SGF29 OGFOD2 TEX2 APPL1 BRPF3 PUF60 UBE2O RAB3A CLN6 UQCRFS1 TSPAN3 FASN POLR2A PIK3R2 BUD13 ANAPC15 CWC22 PCSK1N DUSP21 UBAC2 IPO13 GNB2 ALDH1B1 ELAC2 RSU1 EEF1G DVL1 RHOV DDX56 ALG12 NELL2 GP1BB ZNF804B NCDN ODF2 NECTIN2 PAFAH1B3 ATP6V0D1 TYK2 WDTC1 GALK1 CIC TOMM40 ATP6V0C CENPV FLNB APEH TMEM9 TRUB2 UBASH3B SMARCE1 PTBP1 QSOX2 GCHFR SLC5A6 MRPL41 KCTD17 WDR4 DNPH1 PER2 AACS AP3D1 SUFU SNX15 COPE RNF126 NTHL1 SLC7A6 MSRB1 NIBAN1 MRPS5 BICD2 SLC66A3 TRAF3 SSBP4 MGRN1 EIF4A1 NDUFS5 SURF6 SNPH SNAI2 MTCL2 G6PC3 NDUFB7 GALNT10 CCDC117 ACER3 PGF PPM1K PPM1G RPUSD2 CPD JAKMIP1 OTUB1 GIPC1 KPTN ASIC1 MESP1 NOP14 STK32B NUAK2 ZNF213 PPRC1 RELN U2AF2 POM121 IRF2BP1 KRI1 ATP8B3 FADS1 C1QBP SLC25A4 BDH1 MLC1 MED12L BCKDHB PRXL2B SNX4 CCNF RRBP1 ROGDI PRDX1 MON1A GOT1 ZNF26 EPN3 STK10 S100A10 HYAL2 TNPO2 RPL13A LRFN4 DDX21 EXOSC4 PPIH SLC35B4 ZMYND19 RPS6KB2 FOS UROS GADD45GIP1 JUP CD320 CFAP20 NCLN RPS14 RELL1 MAP3K4 DNAJB1 NELFB PHB1 EHBP1 GABRG1 OPA3 PRPS1 PSRC1 SYK VDR ACTR1A NDUFA10 ANKRD13D BIRC5 ATP5MC1 RPLP1 FOXP4 CPSF7 CAMKK1 PPP6R1 RPS23 MRPL11 HSPB1 USP2 MPP2 NME1 CCT7 YWHAQ RIOX1 LAMTOR4 SAP130 OVCA2 CYRIB INPP5A MYORG HARS1 NSFL1C ZNF865 NUP98 SRRT PRKAR2A NXF1 PTPN18 RPL27 PLAAT3 HEBP1 PIN1 SF3B5 PLCG1 TCP11L1 SH3TC2 EIF1AD SMARCA4 LANCL2 MACROH2A1 SCAMP2 FPGS ATP6V0B AP2M1 NDUFB8 DHX33 SLC35F2 FZD5 PPIB TIMM13 RNF11 LIMK1 CDC20 PPP2R5D GLTP LRP8 NHEJ1 PPA1 PSMB2 KIF1C PRDM15 NDUFV3 TRIM28 ERGIC3 SNRPD3 DNTTIP1 P4HB LGR4 USP39 BCAT2 CS SNRPB PLOD1 PTDSS2 THOP1 PHAF1 SNAPC2 PLSCR3 PRMT1 LAMA3 LSS YIF1A APRT DRAM1 ZNF480 SFXN5 COX6B2 STX1A SHMT1 UBB ZNF335 CFL1 CENPX NDUFV1 ANKS1A UBE2C DESI1 HACD2 SLC25A10 CMTM4 UBASH3A UQCRC2 UBE2L3 PPM1L RPL11 DHCR24 HDHD5 SCO2 CARD19 MID1 TECR EBNA1BP2 STUB1 ASIC4 CNOT1 MOSPD3 MYPOP IL27RA IPO4 SLC17A9 SEC61A1 MRPS26 TAX1BP3 MTFMT PSMD8 CRIP2 IQGAP1 TTLL12 SLC22A5 VWCE POLR2E METAP2 DFFA NOL6 SOCS3 CEP131 BMP1 HDAC11 RFTN1 PCYOX1 MED16 AADAT COLGALT1 SERINC5 RPLP0 C11orf24 HAGHL GLB1L2 PGBD5 UQCR10 GBF1 MOV10 DPP7 ACTN1 KCNH3 ZNRD2 ECSIT NXPE3 ATPAF2 SMPD2 PTPA FBXL15 POLD2 SSRP1 PLXNB1 RNF123 TEF SAMD1 CLPP LETM1 SOX12 CPLANE1 CDK2AP2 PRR7 ZC3H7B POLR1B ZNF473 FAAP100 SLC12A2 ACD CAPN5 PKIA BIK DCAF4 SLC22A4 TSPAN9 CITED2 PRADC1 ALKBH3 VPS72 COMMD3-BMI1 STRN4 HK2 EIF4A3 DDRGK1 ATP5F1B DHX34 PDK2 GLUL CCDC85C MRPL54 CACNA2D1 RPL32 PHB2 MYG1 TTLL11 MPC1 EIF3B NFS1 SLC4A7 MATK RAB5C SF3B2 SGSM3 RBFA RHBDF2 UBE2M ATP5MF GNAZ POP7 RNF187 SNRNP70 CNNM4 PHOSPHO1 IKZF3 GRPEL1 GMPPA MRPS11 AKT1 MCAT SLC6A8 FARP2 PEAR1 TESC PDXP JMJD8 SLC25A42 PRR5 SLC25A23 TRAPPC5 PPP1CA DCPS PHC1 GNL3L COASY HSPA1B AARS2 PLK2 RITA1 ABL1 NLE1 PREB ZFAND2A EEF1D RAB11FIP3 APEX2 EIF4EBP1 FITM2 MACROD1 SLC36A4 WDR5 DISP2 COTL1 PHC3 KDM1A DOLPP1 BSN CAPN1 MAPK11 PIGT DHX30 IZUMO1 MTA2 CTCF MYBBP1A NUDT16 COX5B PELI3 ERAL1 RPL28 CMKLR1 PC ATRN NDUFB9 POLR2L NRGN YJU2 TIMM44 NDRG2 NXT1 POLR2I BAIAP2 SSNA1 SUV39H1 DEPDC7 PQBP1 HM13 PSMB7 MYH10 TMEM69 VPS16 NSMF ZNF143 NTMT1 KSR1 SUPV3L1 TULP3 EEFSEC ARMC6 GPR157 NRIP3 HMBS HS1BP3 NMNAT3 TMEM52 SELENOO NETO2 ZNF584 COX4I1 SMARCD2 PTPRF TMEM97 STEAP3 RACK1 TUBGCP4 ACOT2 AXIN1 SDF4 BTBD6 PRDX2 TRIM65 DAZAP1 DGAT2 PKD1 SLC25A1 PSKH1 CDR2 MBD3 MANEAL RPUSD3 TPPP3 MRPL4 UBP1 SPC24 STIP1 DCAF15 PHF14 PITPNA INKA2 IDH3G PYGL ILF2 ZCCHC24 AQR GSTP1 SGTA CCT5 SLC43A2 LRRFIP1 EIF2B4 ATP5F1A TIMM50 ERCC2 DUSP3 TCF3 KPNB1 MEX3A SF3B4 CHLSN WIZ DFFB REEP4 ZBTB42 ADISSP DOK1 SUGCT RABEPK PTGES2 GALNT14 ABCB6 ABHD6 MLF2 UFC1 MAPKBP1 SLC25A11 COX8A DCTN3 PRKAR2B RPL27A RHOQ MRPL2 CISD1 RPS17 TSLIG3A RPL22 SHKBP1 CYP4F12 ZDHHC8 DTX2 JUN RCC1 SNU13 TOP1MT GATA1 STARD9 RBM6 REEP6 DENND6B RANBP3 GUK1 SEC24C SLC25A19 TSNARE1 PRELID2 TRAF4 BAD RAB40C IDH2 NAPA ZNRF3 HRAS KIF1B SMAD5 CRHBP LRP6 MTCH1 ESPL1 RPL30 NCOA1 BRMS1 RPSA NUDC TMEM205 CAMKMT RAC3 ADCK5 DVL3 PPP1R15A EBP EIF4E NCAPH CDH24 ATAD3A ABHD14A FKBP2 PARP16 ESAM SPR ASF1B MAZ SAC3D1 PRPF19 PCCA RPS19 MED11 RPS16 CSNK1G2 ZNF496 ITGB1BP1 GRK6 HNRNPUL1 ARF5 SLC39A10 SNX8 PDXK EPHX1 SAMHD1 ACAA2 PEBP1 MRPL18 DTD1 RSAD1 PDAP1 THAP7 KIFC2 OLIG1 SMIM10 LMAN2 ATP5F1D KHSRP UBE2S CCDC102A VCL FUCA1 IDH3A ZNF689 ACO2 PIAS3 RAB4A PCNX3 VDAC1 ICAM4 EIF3K STOML2 RILP SLC39A14 NR1D1 RBM4 CCDC43 NDUFA8 ALDH18A1 MINK1 BRF1 TP53RK NT5C3B PA2G4 LRPAP1 ASRGL1 ZWINT GRWD1 NFATC2 POLDIP3 MAGEA2 ATP6V0E2 FNBP1 DTNBP1 TEX264 SLC27A4 OLFML2B PER1 NMT1 POMGNT2 FOSB TAF4 MFSD12 CTXN1 EHD4 AHCTF1 GSK3A IL17RA PDZD8 MIF DENND5A IGFBP4 ABHD11 CYTL1 SNAP29 SFT2D2 WRAP53 GCAT PRMT3 GFER PSMG3 ZNF592 JAG1 RUVBL2 ISOC2 EI24 AHCY DCXR AMPD2 EHD1 ZFP1 RHPN1 MPV17L2 MCRS1 CCNQ PEMT SLCO3A1 CHMP4B GEMIN4 NUBP1 GPATCH4 GMDS SDF2L1 PIGU THEM6 LRRC20 NAXE REXO1 RPS11 PIAS4 PGAM5 EXOSC10 RPS26 CBX6 ERCC1 CAMKK2 BAHCC1 CTDNEP1 NOP16 PAQR4 TENT5C XXYLT1 ZFYVE28 ATP1A3 THAP4 AKAP1 GFM1 KLHL25 RFPL2 AP1S3 EPN1 SHB OTUD5 SLC25A6 NANS GRIK5 PAF1 RELA PLD6 BMP8B SLC26A6 SLX1B GNAI2 ZNF318 NAGA MRPS2 ARRB2 MRPL27 AUP1 CYC1 INCENP NPC1L1 GLCE FAM168A RHOF SIGMAR1 EFHD2 PSMD3 PUS3 ARHGAP10 TGIF2 LLGL2 SCARB1 EMD CKAP4 USP22 RAB8A PEX5 RGS14 CYB561D2 PPP2R1A SLC35A4 FAM234B DCTPP1 NCR3LG1 ADGRL1 CARHSP1 TENT4A HSPA8 OGFOD3 NELFA PRDM11 PRCC CHCHD6 PHPT1 C3orf18 LHPP ELOVL1 CARM1 RAVER1 HBEGF TMEM115 CLPB RCOR1 SLC39A1 UQCRC1 PPAN DNAJC17 NAGLU NRSN2 CDR2L RPS9 MLST8

Column: 41467_2025_62993_MOESM3_ESM.xlsx-Fig_6E_GSEA_Down_DEG-Overlap_959_Genes_Down_DEG_and_BMI1_Peak
Genes (954): CRY1 UPRT CD58 SLC39A8 UFM1 ARGLU1 REPS1 CLK1 RUFY2 TMEM254 NR1D2 BCAS4 TEX30 DPYD RYK SLF1 TGDS EXOC1 GPATCH2L ICE1 CNST COPZ1 PIGN MTMR2 CYB5R4 KLF5 SCOC ARMC10 SDHAF4 HSD17B12 CCNI PRKAB2 SNX16 HENMT1 RALGAPA1 GMFB ZFC3H1 SARAF TNFAIP3 TMX4 TUT7 PCF11 CPM UBXN10 RAPH1 ARL5B ROCK1 MTX3 ANKAR PSMA3 PKN2 HDAC4 ZNF397 WDR73 RSBN1 TFG MAT2B PLSCR1 CMTM6 DYNLT2B ABHD10 RELB PMP22 TES ZNF10 ETFRF1 APLF CCPG1 CCNT1 BLZF1 DPY19L1 POLI CTTNBP2NL PJA2 N4BP2L2 RNF115 ZNF551 AP4B1 MIS12 MIA2 CAND1 ZSCAN20 MFN1 ODF2L PDCD5 MAP1LC3B2 STAT1 BCL2 NRAS PSMD5 ZNF440 ZNF23 CAPN7 GRK5 FRA10AC1 LSM5 TIFA CFAP36 ZNF785 TSLIG3B ATP6V1E1 TMBIM6 VPS35 SLC25A13 EFCAB6 UPF3A CCNT2 ZBTB18 DYNC1LI1 ZNF304 GTF2A2 SESTD1 CRYZL1 ZNF165 SDCBP SRSF1 ZNF140 CDK1 KLF9 PPP1R3D APOO NAPG NAA30 TMEM50A TSEN15 USP38 GNS CFAP263 AKAP7 CREBZF CPEB4 SLC7A11 SEC63 KBTBD2 INPP5F POGLUT1 UBLCP1 TCTN1 CHD4 SETD9 CD55 ZNF790 DCAF10 RPL39L BIRC2 TP53BP1 MXD1 RMDN1 KIF2A GET1 GIMAP2 WDR19 MYCBP RBM34 MYOF TJP1 SSX2IP FUZ SPAG16 ETV3 AZIN1 TXNDC12 ZNF706 PIBF1 CFAP70 CEP97 TPP1 THAP5 ATP6V1D TMEM170B FAM135A PLEKHA3 GSTO2 MYSM1 IRAK4 SOX4 TMED4 ZNF557 EIF1B TMEM232 AGO2 HMGN1 MGST3 VPS29 TNFRSF21 ZBTB26 TTF1 SUV39H2 HEBP2 AKAP3 DPH3 PANK3 NCBP3 SLC19A2 CEP43 RTN4 VPS13C CALCOCO1 SPATA13 ESYT2 ZCCHC9 WDR12 CEP41 TIMM9 RASGEF1B TTC8 HOMER1 ZNF277 G3BP1 FNBP4 PCNX4 PPP2CB WASF3 TNPO1 MBTPS1 IRAK3 ADPRH EPHA4 ADI1 NT5C3A TOGARAM1 TSTD2 POLR1A DDX42 CEP126 PRPF38B EIF1 MSRB2 JHY PPFIBP1 NCOA4 FAN1 RSRP1 TMEM135 ALG6 VAMP4 TRAPPC9 NPHP3 PAQR3 PTP4A1 USP12 UBR1 STIM2 VPS45 FANCF NFKBIA CREG2 KATNBL1 GOLM2 ZKSCAN8 CLHC1 DPY30 GCLM EMC2 PDCD6IP RTCA EFHC1 RFESD GBE1 CLEC2B CREBL2 MOSPD2 ERLEC1 MON2 COA5 WEE1 GTF2IRD2B CHMP2B MXI1 CLEC11A CHD9 TFAM TMSB4X RASAL2 PELI1 SNRNP48 AGPAT5 VPS36 SH3D19 SLC44A1 PDS5A GRPEL2 TMEM167A KLHL9 MBD2 AP1AR HSPA13 MFSD1 WDR5B NABP1 AGBL3 XPOT ATP1B3 NKTR AK6 NDUFC1 IFNAR1 MTHFD2 KDM3A SSR3 FH CCDC91 ZNF282 SNRPE CEP44 TBC1D19 RICTOR SLC30A6 HGSNAT NMRK1 NEK5 RMI2 STYXL1 ZNF84 LTN1 SLFN13 SLC35B3 SERINC3 STX7 ZBTB14 PIGA DMXL1 ZNF747 USO1 ALG10B ZMYM2 ACBD5 NEK1 CCNE2 ZFYVE27 NFIL3 ZMYM4 SVIP TMEM126B CDCA7 RXYLT1 SP6 SKA3 IDE SLC25A40 SMARCAD1 ZBTB5 TSPOAP1 ADSS2 STXBP3 IGF2BP3 GPBP1 NFE2L2 PEX12 TRIQK CCRL2 RAB32 ZNF441 EBAG9 ASAP2 IMMP2L FBXO30 ZFYVE1 CRBN USP40 ERRFI1 SLC35A5 NAMPT ZDBF2 GTF3C6 STARD3NL MT-ND6 PLEKHA1 GIN1 PIK3C3 CCDC28A KLHDC2 MRPL13 RNF32 EPG5 ZBED5 ARB2A FAR1 ABCC5 RAD51B RANBP6 CDC50A NUP62CL RBM15 ZFAND5 SLC25A36 SP140L TMEM165 HOMEZ CCDC14 ZUP1 LSM11 HSPE1-MOB4 MRPS35 USP14 CENPW SMIM13 ZNF644 SLC35A3 GPCPD1 ZNF24 CXADR CDK17 TCAF2 TIGD2 DYNC2LI1 ZNF451 KGD4 CHURC1 CHN1 BTAF1 RWDD1 ENPP4 ZMYM6 WDR41 PTAR1 DNAJC19 LYSMD4 WASL SLC30A5 ING4 MRPL1 SLC27A2 LACTB ATP11B SLC7A1 TMF1 AKAP9 ID2 ZNF8 CHMP1B TMED7 ZNF546 NR3C1 BACH1 RARS1 HIBCH THOC1 INO80B RPS27L CCDC110 ORAI3 ANAPC16 ZNF274 UBN2 ARID3A OCIAD1 ADO BTBD8 ZSCAN30 UBL3 ANKRD10 SNX5 CDC123 FNDC3A TNFSF10 SLC9D1 PHOSPHO2 ZNF345 GADD45A WBP2 KLHL21 CCNG2 ATP2C1 CDKL3 BRWD1 PPP1R3E CAMSAP2 ATG5 H4C8 ATG7 ZNF225 ZNF280D ZNF132 DCK TSG101 ITPRID2 ANKLE2 FBXL5 THADA ARIH1 GLRX3 PHF3 GKAP1 TMEM41B OSTC THEM4 IRF9 AHI1 NAA35 ZNF776 NAGK GLRB RBM48 WASHC4 VMA22 TMEM39A SQSTM1 ZNF614 FAM117B STAM TIA1 TANK ZNF224 UBXN8 GLRX2 TAF7 DAD1 E2F3 VCPKMT ZNF268 TTC1 RABGGTB USP9X PRIM2 H4C15 PHLPP1 CC2D1B MCTP1 DYNC1I2 KIAA0232 MZF1 JUND HEY1 ZNF564 WDR33 WTAP UCP2 TMBIM4 COXFA4 CSDE1 JRKL CD47 LCMT1 TRIP11 CFAP43 BTRC DHFR2 RWDD3 ZNF827 TMEM45A SNX6 ASXL3 KIF27 ATP6AP2 WDFY2 RSL24D1 LYSMD3 CALHM6 TMEM106B MCM3AP FBXO11 SLF2 BBS9 MYBL1 LYRM7 PSAT1 WHRN SETD4 IDH1 LEPR OTUD1 ZWILCH PHF20 EFCAB11 EPHB6 IBTK EMC7 COMMD6 MPZL3 ZSCAN26 SETDB2 LRRC34 PNRC1 NEDD9 RBPJ ZEB1 HSBP1 ATP6V1B2 USP16 ZNF75A OGA GORAB IFT122 NFKB2 H2AZ1 TM9SF2 IL6ST ANKRA2 FAM174A NCOA7 SECISBP2L PNMT ATXN7L3B ADAMTS3 PGAP1 MORC2 AP1G1 BCL10 SLC38A2 SLC35F5 FNTA DCP2 SLC71A2 GINM1 BTG2 HECA RIF1 TAX1BP1 SMARCC1 TRAPPC8 ASAH1 GALC CLDND1 CLDN12 KATNAL2 BET1 PLEKHA4 CIP2A ARPC3 MT-ND5 SPATS2L DNAJC10 EED UBE2W CBX3 CMAS CNTRL EID1 BARD1 SLFN11 RRAGC ADAM10 WDPCP GK ARHGAP21 CHGB SAMD9 OPTN SEPSECS SRSF6 ZBED8L EIF5 ZNF322 RLIM REV1 MUC1 KIZ ZNF789 SNRPD1 ATG12 STAT2 EAPP PTPN13 KDSR PANK2 SENP1 PELI2 PYURF CCDC57 EFL1 UNC50 ITGAV DDX60 PCYT1B KAT7 ZNRF2 TATDN1 STMP1 SH3GLB1 TMEM260 ARPP19 AGA VTI1B STRIP2 PHGDH ZNF12 SYF2 ATXN3 DDIT4 DCPH1 ATP6V1H DENR NR2C1 GNAO1 CCDC90B C18orf54 TBC1D23 OSBPL9 CYLD PDE7A ZNF382 SEC62 HFM1 PRMT2 SOCS4 GUCY1A1 BKGD SKAP2 HYLS1 HBE1 AIMP1 KLHL42 TSC22D1 BMI1 DTWD2 ITM2B LRRCC1 XPR1 CAP1 REXO2 RBBP6 ZNF621 USP45 OXSM DNAJC1 CRTAP LPIN2 THAP6 DICER1 FBXL20 GLB1 TIMMDC1 SF3B1 UHRF2 ENOSF1 UBE2K DIP2A RNPC3 GABARAPL1 C6orf62 DPY19L2 GNPTAB SENP5 AGPAT4 ZFYVE16 POMP FGD6 TBCEL N4BP2 KIAA1586 CD46 XAF1 LCP1 NADK2 TTC14 CDK19 ELL2 TEX9 TSLIG2 LRIF1 ATP6V1C1 UFL1 SFR1 BIRC3 BLOC1S2 CZIB KBTBD8 LYPLA1 VPS35L TMOD1 RERE LZTFL1 LENG8 NFKBIZ SYCP2L BTBD3 ARID4A HINT3 UBE2B CTTN ZNF260 HACD1 SMYD5 KRCC1 YBX3 SMARCA5 IFTAP KAT6B MED7 PTBP2 VAPA QTGAL BBS10 STXBP5 MTIF2 ZCWPW1 MMS22L TLR6 RFC1 OBI1 SIRT5 NTPCR FIG4 ZNF518A OLA1 ZNF619 DOCK8 DOP1A PFDN4 DUSP10 TMEM267 TRPC1 VPS8 NBPF11 IL1RAP CCNL2 FBXW7 TPP2 FAM76B SLC25A27 GPN3 ICE2 TENT5A VAMP8 SPTLC1 ZNF850 PCSK5 B3GLCT RIOK3 CREM HIVEP1 TRIM13 RNF146 ATG10 CARNMT1 UACA MAML3 VPS26A RNF135 ZKSCAN1 RMP64 REEP3 AKAP11 AIDA PIK3CG PPP1CB EDEM3 NCAPG TUBE1 IKBIP HERC6 HEATR1 LYPLAL1 ENKUR FER CARF SLC26A2 NFU1 CTBS NET1 SELENOH NINJ1 CCNL1 UBXN4 PYCR2 FOXN3 FAM156A CGGBP1 TSN FBXO4 ERMARD RALBP1 FHIP1B PRPF40A IFRD1 ANKZF1 MSRB3 FNIP1 MTMR9 KIFBP OSGEP RNF7 CCT4 WDR11 CYP20A1 IMPA1 ZNF616 RBL2 DCBLD2 ATF2 KLHL24 CETN3 METTL13 ZNF484 CASD1 SLC25A16 C6orf120 ELMOD2 IFT70A PROS1 HEATR5B SLC25A37 STX17 ANKRD36C C5orf22 PSAP AKR1C3 IRS2 TMEM59 DDX17 ZNF33A ASNS ANGPT1 FRY ZSCAN12 ARL4A MTHFS TYW5 NCOA2 ALG10 PLEKHM3 FAM3C CNIH1 SLC12A6 CDKN1B ZFP69B TLR3 ZNF718 COBL LMBRD1 APOL6 VPS41 LRIG2 RNF103 TUBGCP6 PIKFYVE TRIM52 ZNF207 STRADB IFT56 ZNF596 MYO5A COMMD8 NKAP ASPH UBFD1 ARL6 HBP1 YIPF4 ZDHHC5 HERC4 DPY19L3 ZNF763 CARS2 TRAPPC2 COG6 NAA16 DNAI4 ACTR6 SPAG9 ZDHHC17 GTF3C3 METTL18
